Gene lists read by software from the paper's tables and supplementary files (Rummagene). Names were converted to human gene symbols, whatever the organism studied; row order is not kept.

Genes (30): PALM3, TWIST1, TRPM4, SULT1A1, UPK2, ANKRD34B, IMPDH2, TDRD1, SMIM1, DPP4, MEX3A, MMP26, MEMO1, APOC1, GAPDH, GABARAPL2, HPN, AMACR, ITGBL1, MMP11, MME, HOXC6, PPFIA2, AMH, IGFBP3, NKAIN1, MED4, MARCHF5, GDF15, KLK4
Column: BJU-124-609-s001.docx-1-PUR_variable
Caption: and intermediate‐risk (221 ng) groups, and lower in the high‐risk group (108 ng; Fig. **S1**)  Fig. S1. Extracellular vesicle RNA yields from samples of different clinical categories collected at the NNUH. Fig. S2. Boxplots of prostate‐urine‐risk signatures relative to no evidence of cancer and CAPRA scores 1–10 in the Training and Test cohorts. Fig. S3. Area under the curves for each of the four prostate‐urine‐risk (PUR) signatures (green – PUR‐1, blue – PUR‐2, yellow – PUR‐3, red – PUR‐4) predicting presence of D'Amico intermediate‐ or high‐risk cancers on initial biopsy in both training and test cohorts. Fig. S4. Decision curve analysis plot depicting the standardised net benefit of adopting PUR‐4 as a continuous predictor for detecting significant cancer on initial biopsy, when significant is defined as: D'Amico risk group of Intermediate or greater (teal), Gleason ≥7 (orange) or Gleason ≥4 + 3 (red). Fig. S5. (A) Kaplan‐Meier plot of active surveillance progression, including mpMRI criteria over time in days with respect to prostate‐urine‐risk (PUR) thresholds described by the corresponding colours green – 1° and 2° PUR‐1, blue – 3° PUR‐1, yellow – 3° PUR‐4, orange – 2° PUR‐4, red – 1° PUR‐4. Table underneath details the number of patients still at risk of progression within each group. (B) Kaplan‐Meier plot of progression, including mpMRI criteria, with respect to the dichotomised PUR thresholds described by the corresponding colours green – PUR‐4 <0.174, red – PUR‐4 ≥0.174 and the number of patients within each group at the given time intervals in months from urine collection. Fig. S6. Kaplan‐Meier plots and risk tables of active surveillance (AS) progression with optimised PUR‐4 thresholds when the AS cohort is split based on D'Amico risk categories. Fig. S7. Prostate‐urine‐risk (PUR) signatures from Active Surveillance longitudinal samples: 1° PUR‐1 (green), 2° PUR‐1 (purple), 1° PUR‐2 (blue), 1° PUR‐3 (yellow), 2° PUR‐4 (orange), 1° PUR‐4 (red). Table S1. Coefficients of the 36 gene probes included as variables in the final PUR model and the intercepts. Table S2. Active surveillance cohort characteristics  Click here for additional data file

Paper: PMC6851983
